Source: Rummagene, which extracts columns of genes from supplementary tables. Genes are given as human symbols even where the study used another organism, and not in the table's order.

Genes (5): PRDX1 KDR KDM1A CTLA4 CXCR2
Column: 12276_2026_1860_MOESM1_ESM.pdf-8-VEGFR

Paper: PMC13737193
